Paper: PMC8625432
Gene lists read by software from the paper's tables and supplementary files (Rummagene). Names were converted to human gene symbols, whatever the organism studied; row order is not kept.

Column: ijms-22-12421.nxml--Unnamed_0
Genes (8): CCL2, IL10, IL13, IL17A, IL1B, IL2, IL6, IL7
